Paper: PMC2064177
Source: Rummagene, which extracts columns of genes from supplementary tables. Genes are given as human symbols even where the study used another organism, and not in the table's order.

Column: jcb1740169.nxml--New_protein
Caption: adjustments had to be made within the family of type II epithelial keratins K1–K8 (**Table IV**)  Type II keratinsKRT1KRT2KRT3KRT4KRT5KRT6AKRT6BKRT6CKRT7KRT8KRT71KRT72KRT73KRT74KRT75KRT76KRT77KRT78KRT79KRT80KRT81KRT82KRT83KRT84KRT85KRT86—KRT121PKRT122PKRT123PKRT124PKRT125PKRT126PKRT127PKRT128P
Genes (21): KRT81, KRT74, KRT84, KRT80, KRT5, KRT73, KRT82, KRT3, KRT86, KRT7, KRT83, KRT76, KRT71, KRT1, KRT77, KRT79, KRT75, KRT4, KRT85, KRT72, KRT78
